Gene lists read by software from the paper's tables and supplementary files (Rummagene). Names were converted to human gene symbols, whatever the organism studied; row order is not kept.

Genes (27): TET2, ATM, MPL, EZH2, JAK2, KIT, RUNX1, PTPN11, JAK3, ASXL1, FGFR3, IDH1, FLT3, WT1, KLHL6, GNAS, GATA1, DNMT3A, NOTCH1, MLH1, CEBPA, GATA2, MET, FBXW7, NPM1, IDH2, KMT2A
Column: v1.xml-Table_2-Unnamed_0

Paper: PMC5269552
